Gene lists read by software from the paper's tables and supplementary files (Rummagene). Names were converted to human gene symbols, whatever the organism studied; row order is not kept.

Genes (1508): LMAN2, ATP11A, LAMA2, ATL1, TTL, ADD3, ST7L, INTS5, FBXO45, APIP, SH3RF1, REST, PTP4A3, FBXO44, ZSCAN16, GAPDH, TPRN, ZNF639, CDHR3, CALML6, TLE4, DMXL2, SMAD7, HIGD1B, SRSF4, ZKSCAN3, C8orf58, ALDH2, RMDN1, SLC6A16, WDR45B, LRCH4, ACE, GIGYF1, TMEM273, DNTTIP1, KCNH8, PDE8B, GLYATL2, EEF1G, HIVEP3, SLC12A2, GORASP2, SCYL1, FAF2, ARRDC2, SCML4, NBL1, FBXL12, MYH10, SNX17, SLC3A2, HSPA6, LARP7, GANAB, ELP2, C12orf43, AP3M1, FAM114A2, TLK1, TTLL5, SSNA1, GPR108, MRPS10, MTOR, ARFIP1, DDX5, MINK1, TULP2, PLPPR2, C1QL3, IRF4, CFAP46, PRRT1, NEMP2, PRPF19, C17orf107, SLC15A3, B3GNT3, ANKRD36B, STX2, MEF2B, SLC39A6, GZMH, STARD10, ZBTB25, EDC4, PMAIP1, MLLT1, NFATC3, POLG2, AANAT, C11orf65, UTF1, TSGA10, BROX, CDK14, MBNL2, UPK3B, ANXA3, IL10, ZFP1, TIMM29, TRAM2, NAA40, FCGR2A, MED4, OR52K2, XPO1, MAP2K2, SYPL1, AKR1C4, KCNB1, ATP5MC1, ARL6IP1, IKZF3, RBBP8, SECISBP2L, TAGLN2, RUNX2, UTS2B, NRBF2, STXBP4, GABRD, PARP15, THAP3, UBA7, LPAR2, SNU13, TUFM, PGCKA1, TM4SF19, LUC7L, ACVR1C, CCSER2, ANKFY1, SRGAP2C, CCDC7, IFIT3, ARHGAP17, SMO, SIRPG, RPRM, SLC26A1, RDH10, KDM1B, ATL3, METTL1, TMEM71, TRIM8, GPR55, RASL10A, BMP8B, LRRC28, PABPC4, KCNMB1, LARP1, CBR1, C16orf86, CFAP20, DIPK1A, CTNS, PDE7B, PRDM8, CTDNEP1, PPM1B, WDR70, CSDC2, ZSWIM1, RBM34, GALNT10, SEH1L, PLOD3, DIMT1, EIF2B3, ARPC5, ANAPC7, AKR1C8, GPR171, CD101, CKB, IMPDH1, TSPAN3, LAMA5, DNAJB13, RALA, PLEKHB1, SPRYD7, ETF1, BRSK1, BICC1, ZNF189, TUBA1A, CHD7, TPSAB1, JAK1, ZNF143, KIF1C, F10, RPS10, TMEM222, RPUSD4, SNX14, TAPT1, HOOK1, TOP2B, KLC1, ICAM4, CAPZA1, SH2B1, ACVR2A, TLR1, ISCA1, CEMIP2, GPBAR1, C11orf58, ATG5, HES4, CASP10, P2RX1, COMMD10, RAB3IP, TEX261, TMEM243, KLF9, CCDC159, ITCH, SLFN12, TRAM1, SLC25A15, CD37, CD109, TICAM2, SLC12A3, CEP63, DOCK6, DUSP5, IGF2R, ODR4, EXOSC9, EMC10, NUMB, CDH24, CSE1L, CENPM, UBE2O, TSPOAP1, ATP5IF1, SSH1, EPB41L5, MSRA, PTPN4, GPATCH2L, AFDN, TRAPPC14, ADAM8, APPL2, GSTK1, ITIH3, BANF1, TRIT1, SGCA, SFRP2, ATP2A1, PLXNB2, EXOSC8, TPRA1, VSIR, VPS53, FBXL6, BIK, BAMBI, CLHC1, BOLA2B, QRSL1, RHOG, DYNLT1, VEZT, CCDC77, SLBP, RASAL2, PCBP2, KDM5A, FBXL15, CDC42, MIB1, AKR7A3, TMEM144, PTGER4, PPP2R2D, ME2, GRAP, SEMA4G, PPM1G, EMB, FAM153A, GDF11, BRWD1, RPL39L, NASP, SMPD2, DPF3, CD5, AP1M1, GNG8, FAT4, BNIP3, ZBTB38, ADAM28, ADAM10, ATP6V0A2, PET100, PCMTD2, DESI1, SAP130, GOLGA6L9, ARLN, SMARCE1, DSC1, HEATR3, GLYCTK, HSF1, YPEL5, FBXL5, PPP2R2B, TET2, CD68, FLII, SENP1, CPVL, FCGR2B, ARHGAP9, AKR1A1, AK5, CEP170B, NPIPB3, NDUFS8, DHX8, ZSWIM3, CTSS, GIMAP4, R3HCC1, HINFP, ANAPC13, GLT8D1, SAP30, DTX1, FBXO31, RPA1, B4GALT4, FAM20B, NCAPD2, RPS27L, IMMT, PPHLN1, CORO1A, LONP2, GRK4, CREB3L2, ARPC1B, PDAP1, EEF2, TIRAP, SNPH, ERAP2, EZH1, TXNDC11, SHISA2, CASKIN2, NEGR1, ELP5, TSC22D2, ATP8A2, SNX32, SLC37A3, H2AC6, TMEM109, FYN, TGFBRAP1, PICALM, DEAF1, CD247, TSPAN31, JOSD2, NEK1, P2RY2, SCLY, PTGFRN, SORD, PAX8, HCAR1, RAB6A, TSPYL5, BCL11A, FAM20A, EEF1B2, CAPN11, ERCC8, CYP46A1, SOX7, GINS1, KLHL3, ZC3H15, NDN, B3GAT3, AIMP2, CAND1, RPS6KA1, PTPRN, CAAP1, H4C5, MB21D2, CTSK, ELF2, ARID4B, GOLGA7, CHRNE, ZFYVE1, DNAJC5, NGLY1, B4GALT5, ARHGAP5, UTP4, PSMA2, SAT2, CPSF4, STIM1, MUC1, ABCC6, MICB, PRXL2B, TUT7, CYB5A, PAPLN, PRR14, CCDC50, ROCK2, MYD88, CTCF, HK3, ASAH1, FBXO30, SPCS1, SMPDL3A, RASIP1, MDC1, TLR10, LDHD, TMEM170B, HEATR9, HOXC4, TGFBR1, CSGALNACT2, NSMAF, FPR3, CHPF, FAM3C, CENPN, ATG13, ADAMTSL4, EMP1, ZNF689, SEC24D, ARMC9, C1RL, MAP10, UGCG, ARPC2, OSBPL7, IDUA, CYP2S1, TTC9C, NEU1, ABHD12, NDST2, ZNF318, RAB21, NAB2, CCDC171, CMC2, QKI, TSC22D4, CLDN12, LTBR, THEMIS, ZNF618, SLC5A10, SERTAD2, NCAPH2, ERCC4, MMP28, OTULIN, PRKAR1A, SNX10, AKT3, PPP2R1A, PAXIP1, CDKN2D, BLVRB, TUBA1B, ZWILCH, CDK2AP2, CCL5, DYNC1I1, TDP2, PWWP2B, TOPORS, PIGC, CHERP, WIPI2, FAM120A, CDC37, CCT8, CILP, GBP4, NHERF1, VEGFA, HDDC2, DCTPP1, TMEM81, DENND4C, SPIDR, PRDX5, SMN1, ATRAID, MRPL21, ROM1, UBAP2L, PPT1, ADO, CES1, SNX4, RARB, NOC2L, UBE2C, TOB2, PCBD1, KLF12, TRAPPC9, SLC7A6OS, BUD23, MICALL1, LGALS3, HSDL1, FOXRED2, OXLD1, LMBR1L, NEBL, ADORA3, FAM110B, KREMEN2, ARFGAP3, CYP2R1, CFH, EIPR1, SLC35F6, RNF112, SLC17A3, DBT, SNX2, PRXL2A, NHERF4, NPRL3, NFE2L2, ZBTB20, PFKFB3, RAB29, ARL4D, C1orf226, AK2, PLCB3, YBX2, SENP7, ZNF585A, TTC14, KRTCAP3, RUNX1, BIN3, CDC23, RPSA, CCDC66, OMA1, SYMPK, TG, SBF1, TMX2, API5, CALCOCO2, ZBED5, GDPD3, CDKL1, IFI27, RBM15, XPO7, EIF4E, NFIB, ZNF846, PM20D1, YWHAZ, ZNF76, GRSF1, GASK1B, RPTOR, ARVCF, SLC15A4, SUOX, ERAL1, TMEM205, BLOC1S4, ZNF90, MRPL10, TSNAXIP1, FAM114A1, S1PR2, NRBP1, ARHGAP12, EVA1B, MAD2L1BP, ALG8, SH3PXD2A, FBLN7, PARP12, RANGAP1, CASP8, CERS2, DGKQ, PHF5A, ACTR3C, TASOR, TIMP3, GSDMB, BBS12, RIC8B, NDFIP1, ZNF568, GNB2, FKBP2, SARAF, RHOT1, KRIT1, JMJD1C, EPHB1, NKTR, DPY19L4, SLC29A1, SLC39A4, TMEM178B, IMPG2, MRS2, NDUFA13, EIF1B, OXCT2, PLEKHM2, SPON1, PARP6, TADA1, FBXO38, METTL8, ATP2A3, PPP1R3B, KCNC3, MBD2, IL27, CRIPT, HAAO, RERE, EPS15L1, KPNB1, EML3, STX4, ACAT1, LRMDA, HSD17B4, SEC22C, MTRF1L, TAC3, LAPTM4B, SMCR8, VPS29, DACT3, SPTSSA, ZNF354C, DYRK1A, ZNF276, DNAJC16, MAP3K10, TSPAN16, RUMY2, CTTN, PPP3CC, UBE2Q1, FNIP2, CLN3, PTP4A1, STK32C, MRAS, SIVA1, CCR5, EIF4E2, BEST4, DNAJC30, SCRG1, PTER, ZKSCAN4, SELPLG, DMAC2L, BMP6, CAB39, F2R, TSPAN14, PKD2L2, CD47, BLOC1S2, GINS3, MLC1, SHQ1, EMP3, NT5DC2, PRKCQ, CAMSAP2, FRMD4A, TMEM183A, NUTM2B, MON1A, ALDH1A2, PARP9, SIGLEC7, CNRIP1, DNASE1, GYPB, ZSWIM4, RELCH, ZGRF1, PBX2, DYNLT2B, VEGFB, PYGB, SDCBP, CLIC5, PPP2R2A, TSSK6, RNF19A, MSRB3, WSB1, CENPW, SPPL3, SLFN12L, MEX3C, MACF1, IRF6, SAP30L, IQCN, SMAD6, IL17RE, ITLN2, FOXN2, UIMC1, ZNF665, GTF3C6, GGACT, PANK4, TYW2, ULK4, AKAP13, CREB3, INCA1, IFT56, PNKD, SEC63, ZNF211, CDKN1B, KLHL35, NME7, KIF13A, ZNF513, GLCE, MECR, SLC12A4, FAM13A, TMEM64, SMAD3, LDB1, ZBTB14, ZP3, ESYT1, RCCD1, ZNF561, PTRH1, MCCC2, TK2, SCN5A, ID2, ARFGEF2, IP6K1, NECTIN3, LIPC, OTX1, TDRD6, ELAPOR2, DTX3L, POLE3, DUS2, ZSWIM5, RANBP10, ASIC3, STK3, AQP9, BCL2L11, IL1R2, SBF2, SUGP2, WLS, YJEFN3, ICE2, TANGO6, RASGEF1A, MGRN1, EIF2B4, ACTR1B, IGFBP7, CMTM7, EEF1E1, GORASP1, CEBPE, PIP4K2B, ZNG1E, TCEA3, CDC123, MLLT6, PIK3C2B, RTN4, XKR8, RNF43, PHF20L1, LIN7C, FCRL2, DNTTIP2, DHDDS, CREM, CASTOR1, UBTD2, ZNF710, FAM229B, ILRUN, GMPPB, NEXN, KIAA0040, ARMC6, GGPS1, HS3ST1, DNAJB4, ACAD9, UBE2H, SRR, CD3D, HAUS8, CHCHD2, SH3BP4, INAFM1, ATL2, PEX16, DNM2, SREBF1, TENT5A, PCSK7, ARSA, AK9, C19orf44, TTC38, KBTBD2, PLCH2, YRDC, RPLP0, ASAP3, ORMDL3, CFAP70, AFF3, ZDHHC20, PTGR3, BLMH, DSTYK, SRGAP1, C1orf198, SCMH1, SESN3, TAF1A, GET1, ANO10, PRRT3, NEFM, SIK3, MEAF6, DCTN2, FAM241A, CHI3L2, PEF1, NRIP3, CNOT1, IGHMBP2, GNAQ, ZFPM1, BAG5, EIF2AK2, HYCC1, FANK1, CIAO1, SLC8A1, ZNF622, SLC35B2, TIMM44, BCKDK, SETD1A, YIPF2, TACC3, ATOX1, PUM2, CTSE, TESC, SYNRG, R3HDM1, FBXO32, GP9, CACNA2D3, ZRANB3, VAV3, SLC38A10, CDC42BPB, IMPA1, PBRM1, WNK2, F11R, CCR7, SEPTIN5, TCTN2, ARCN1, PCID2, RHOC, HMGB2, MAP1LC3B, FAM131B, MANEA, PROZ, ZFP82, TCAIM, XPNPEP1, SWSAP1, ADM, ADCY3, SEC14L3, CFLAR, MYL5, CORO6, STARD7, VWDE, CALCRL, ZCCHC8, CC2D2A, CUL2, TGM3, RAD23A, RAB27B, HSP90B1, TXNDC17, NIPSNAP1, NCBP3, GNA12, IDH1, NEMF, NCR3LG1, GPRIN1, CCNE2, UPF2, NMNAT1, FBH1, HIC1, TSPO, FAM89B, NCK2, LMBRD2, FAXDC2, DTWD1, AGER, PRSS16, SMN2, VAC14, NAE1, ABCA1, NAT9, FKBP1A, HPS4, NPHP4, MTA3, TMEM129, RAB31, C14orf93, IFI16, PHF13, HYKK, PPTC7, MARCHF2, TRIM39, WWP2, ANKDD1A, DHX58, KNDC1, HHIPL1, MECOM, LAIR1, ZNF514, DYNLT5, PRADC1, THAP8, CTDSPL, SLC25A11, ALPK1, TNPO1, ZNFX1, DNAAF10, ADAMTS5, CMTM1, YWHAE, PBX3, HSPBAP1, SRP14, L3MBTL2, NFATC1, PCSK6, RGMB, GGT7, TOR1B, REEP3, USP7, NUP54, DUSP16, NIT2, ZNF765, RYK, SNIP1, RPS14, RCVRN, HORMAD1, SETD6, NDUFB9, MARCHF3, GYPE, MICAL1, EDARADD, NDUFB5, DENND1B, NFKBIZ, CACUL1, AP1S3, ARRB1, NCF2, ZFP90, SASH1, ARNT, RPS5, VASH1, KY, PSMB3, ZKSCAN7, DENND5A, GNGT2, AP1B1, HSH2D, TMEM69, PPP1R14B, SLC35E1, ADAM12, FAM149B1, MNMIP1, ERBB3, APH1B, MGAT1, RDM1, NPIPB7, PIP4K2C, ACER1, TTC16, RAB11B, GP1BA, KCNAB1, GOLGA8A, MAEA, NDUFC1, CCDC136, NOCT, AKR7A2, MAP7, CCAR2, MFN1, SCN4B, ZSCAN21, HAX1, MPP3, UBE2F, TWF2, GID4, GAL3ST4, FAM32A, GON7, PLXNA1, CHP1, MERTK, CD200R1L, TBC1D9, GNL3, TRIM32, DAB1, CTSZ, CAV2, GBA2, ZZEF1, CLASP1, NUTF2, PDP1, ITGA2, PPM1M, UROD, LAIR2, ARAP1, FBXO9, HSPG2, FNTA, IDO1, GRHL1, LILRB2, TFIP11, SLTM, SART1, AGRP, DHRS12, FBXO48, IFT38, RGP1, PLEKHO2, TMEM25, CCNT2, CYB561, KRI1, ARSG, HBQ1, ZC3H7A, PWP2, PFAS, NELFA, RORC, MPV17L2, PEMT, METAP2, BMAL1, GTF2A2, SFMBT1, BICRAL, ZFP2, CHD1L, PCM1, GPBP1, RELL2, CAMTA2, STN1, XKR6, CGAS, MRPS35, PCGF3, SAC3D1, GNA15, AGPAT5, GPR157, RHOBTB3, CHD4, PDE6G, MCM3, MTHFS, SNED1, FAM221B, MAPK3, CCDC40, RTN3, HNRNPUL2, DSC2, ZNF362, OTUD4, E2F2, SERPING1, MEX3B, TMBIM4, LRRC45, RAB3D, PSMB10, PSEN1, RAB24, WDR82, RHEBL1, TMEM80, WDR97, ING1, TMEM237, GCA, FCRL3, AQP3, KCNJ15, C10orf105, GM2A, VPS28, G6PC3, SAMD8, MFAP3, TESK2, ASPSCR1, SLC26A6, AIG1, TUFT1, TRPV1, TSHZ1, MBNL1, IFT46, STARD5, DCAF16, PRRC2A, KCTD13, TSFM, CRYGS, TSEN15, DNAI3, DDX10, SLC25A26, TNFSF14, DCAF4, GATAD1, EEF1AKMT3, SCAF8, ZNF398, KIF16B, SERPINC1, MRPL43, CTBP1, NMRK1, STK10, TUT1, REM2, ING5, TTC21A, MARCHF9, CBY1, GTF2B, NTN1, KLF6, TTN, PTGIR, PRKD2, RASGRP3, EPOR, TRIM7, MARK2, NT5DC1, TRABD, CASP9, H4C11, RAN, ZNF559, LTBP4, NOL8, LPAR6, NPTXR, LDHB, DDX28, NIBAN2, OSBP2, CEBPA, PPP1R15A, TP53INP1, IL4, FBXO2, TEF, ZSCAN12, PKD2L1, NEK4, TET3, NUDT2, TGFB2, CASP6, FAM177B, SULT1B1, AHNAK, CNPY4, RSRC2, ANKRD36, RET, RAB4B, FLNB, LYG1, LST1, DDX55, ITGAL, TPD52L2, CD34, SDCBP2, SCRN2, FBXO41, MCOLN3, RBM23, PRELID1, RPS8, ACTN1, CACHD1, UBAC2, TRIM69, IL32, CLDN7, SPRYD4, RNF146, ZFP14, IKBKE, CABLES2, KDM3B, CACNA1H, COL17A1, COX8A, MICU3, ANP32A, EMG1, PRPF40A, NOC3L, HAGH, FAM174A, HS3ST3A1, ARGLU1, RBM25, UBE2D4, ICE1, SLU7, ZNF282, MTA2, SURF2, MTMR9, RREB1, CAP1, BORCS6, HM13, RGS14, PAM, DPY19L3, BOP1, MBOAT4, TFPI, ELMO3, MCM4, PSMA4, GPD2, LRFN2, GAS2L1, ADAMTS2, TAMM41, COL4A3, XKR9, DCPS, PPP2R5E, PANX2, FBXO46, INPP5K, SUGP1, ALG5, STAT5B, CAMK2G, TANGO2, FAIM2, AP3D1, TRAPPC8, KANK1, CNNM3, NAPSA, RNF130, IQCK, PPP1CC, KIAA1143, MEI1, MTX1, L3MBTL1, PNPO, SMG1, RFTN2, PPP3R1, MAN1A1, TPM1, GPER1, ARMC3, ASAP1, IVNS1ABP, RNF123, ZC3H12D, HVCN1, RELT, HNRNPLL, HIBADH, MED9, ZNF525, GCLM, DPP9, SGF29, STAT4, OLFML2A, ICAM1, PRR15L, MYSM1, UBR7, CHUK, PHB1, NIFK, PLEKHA1, PRSS1, CSRNP1, CYP2D6, ARHGEF17, DDX17, TAB2, TNNC2, MRPS16, CMTM2, HMGN1, NLRP3, SNTG2, CD6, ZGPAT, TRIM61, ZNF771, PHIP, UBOX5, ZNF660, SIGLEC9, OBSL1, UPP1, MANSC1, SLC4A7, TUBA1C, RAB15, SUCLA2, PCNP, SLC5A6, PFKM, TPRKB, PTPRC, ZNF790, ATF4, LMCD1, CERK, FAM178B, EXOSC10, AVIL, HOMER2, AKIP1, SMC5, DMTF1, PRSS36, CYB5D2, CCNA2, DENND6B, CD81, LDAH, KAT8, NTN5, GFPT1, CDS1, SERPINF2, BIN1, PRAM1, PLD4, NSMCE1, SAP25, SYNGR1, CD164, LILRA3, SLC10A7, CARMIL2, DNAAF11, ZNF486, FGFR1, XPO5, UBE2Z, NAT10, SPX, CSKMT, RASD1, ZNF540, ZNF177, SULT1A1, CEBPZ, POLD1, TUBE1, CANT1, DNAJC8, HEATR1, A3GALT2, RUNX3, IFFO2, ZNHIT1, GPRIN3, CNN2, MBTPS1, KIF1B, UBXN1, TTC13, PILRB, JUP, RBBP5, CORO2A, FZD7
Column: 41392_2025_2547_MOESM3_ESM.xlsx-Supplemental_Data_3-Unnamed_2

Genes (1282): PDF, CCNJ, NAPSA, CISD2, TUBB2A, NSMAF, SMAD3, CTSB, CTU1, HBEGF, G3BP1, ASB14, MRPL55, PHTF1, MYO6, ATP6V0D1, ARHGAP5, SERINC1, NOP14, IKZF3, HLA-DPA1, MAPK8, HIC1, SYNE3, HLA-DMA, PAX6, MCRIP2, KPNB1, SCARA5, NUP37, RSU1, IL1RN, PHACTR4, CLEC18C, FBXO31, NAV1, KIF3A, ASPSCR1, SLC25A17, NSMCE1, SLC30A9, CFAP46, AP2M1, RNF217, TTYH2, GMNN, AK1, SUSD2, PANK3, NME3, ACTR1A, RNF32, UFSP1, SYCP3, NEMP2, LANCL2, TERF2, MCHR1, PHETA2, YTHDF2, RBM47, CYP17A1, TNFAIP3, NFU1, MRPS9, POR, HSD17B8, HLA-DRA, AK8, GFPT1, PPP6R3, ZBED5, RERE, RAB11FIP4, C15orf40, MRTFA, TCEA2, VEGFB, MRPL27, FBXL16, RANBP2, HLA-DQB2, GOLGA7, MAF1, MAGI2, FEZ2, SMC1B, EEFSEC, PERP, FBH1, PDLIM1, PDE4D, RABGAP1L, PRSS22, ATG4C, MBOAT7, DNAJC2, AKAP6, S100A8, DNAJB12, AGPAT1, ASCC3, AK3, OBI1, ZNF322, SPEN, RPS6KB1, GTF2A2, ETFA, RBM23, H2BC11, IDH3A, KYAT3, FXR2, PARP6, LMBR1, IPO8, SQOR, ZFHX3, ESYT1, TCL1A, TIE1, PEX16, MSH5, GPR137B, TTC13, ST6GALNAC3, GRK4, CCNL1, MRPS35, XYLT2, PPM1L, TAP1, NSF, NCAM1, KIAA0753, WDR91, PDE1B, WWP2, HAL, DUSP16, SYDE2, ZDHHC18, RAP1GAP, PIP4P2, HAS3, MAP1LC3B, SAR1B, UBE2O, KLHL23, TMEM107, RHBDD2, CFAP276, PFDN1, TCF4, SNX2, VPS8, DDX55, ZDHHC5, ZNF350, HLF, WDR47, SDK1, PHF23, CEP170B, STXBP4, WDR4, RNF24, VPS26C, HADHA, HGSNAT, MED8, GNB5, DNAH17, SRP54, CFAP58, PNPLA8, MZF1, CDK5RAP2, KCNS1, TNRC6B, MTF1, ORMDL3, LSM14B, MBP, ABCF1, TWSG1, KCNG2, ZNF280D, WNK1, TEF, GLO1, GLB1, CD8B, DDX60, ENTPD4, ELOA, LRRC25, SAMD8, PHLPP2, U2AF1, LPCAT1, PHF19, ZNF391, COLEC11, CNFN, C2orf68, UBE2J1, WFIKKN1, LILRA3, DAAM1, GJB6, CCT2, CCDC15, NMT1, TMX2, TBC1D3, FBXO22, SMARCA4, SLC35C1, C2, GSTCD, AP1M2, MAP3K10, MIF4GD, ZNF771, TRIB2, WDR88, RANBP10, C19orf25, NTHL1, JMJD4, USP10, BDH2, ZNF581, C1orf122, POFUT4, SMC5, POLE4, GSN, WBP2NL, CCNG1, EIF3CL, CST3, COL7A1, ATP2A1, FAM209B, ARL17B, AMFR, TSPAN2, NEB, FBN1, CCNT2, INO80C, AGGF1, LYPD6B, STAG3, SLC1A5, BRI3, ZNF23, ZRANB1, FGFR1, POC1A, MRI1, NLRC4, SYNE1, CLDND1, TUBB2B, LOC728392, SENP7, IMPG2, REEP6, NTAN1, CCDC9B, CPNE4, CHN2, USP46, IGSF22, RGCC, SLC23A3, PDZK1IP1, GRN, DLGAP5, TTLL11, STX2, ZNF763, NR1D1, ATP13A4, DNAAF2, TOB2, RHBDL1, PLD6, ANAPC7, CTBP2, CLNS1A, TXNRD1, FCAR, EBF4, HAUS6, MEST, RNH1, SPRY2, CNTRL, IRAG1, RPN1, MDFIC, DHRS13, UBE2Q2, PLA2G7, TRPT1, PIGK, CRIM1, GPATCH1, RWDD3, TRPC1, CACHD1, ZNF740, MRPL45, PSMB9, ITGAL, BLK, CCDC61, RNF149, BTN3A1, ELOVL1, PSMC3IP, DIS3L, CYTH1, RPLP2, ZNF101, NOXRED1, DMXL1, PHF5A, ARCN1, AAMDC, XKR6, SMIM19, ARRDC3, CYP21A2, KLF3, BSCL2, GSTO2, SENP1, PPP1R3D, TUSC2, MCPH1, MROH6, BICD1, KIAA1328, NRBF2, ZNF552, ARL17A, HLA-DPB1, SYNGR3, COMTD1, PPFIA1, SLC75A1, NACC2, PTP4A1, IL18RAP, CNOT12, ARFIP1, SESN1, SRXN1, LURAP1L, ZNF700, DAPK2, POLR1B, CCNA2, KALRN, TJAP1, TTC17, RSF1, RLIG1, TUBGCP2, GTF2H1, AOPEP, RAB7A, TIMP3, SSH3, SLC7A10, CLN3, RMI2, VPS4A, CTSA, SFSWAP, PEF1, CIP2A, ABHD1, FBLL1, C1orf52, TMEM123, TMEM50A, SOX7, PNPLA2, ESYT2, AFG3L2, SUGP1, TMEM165, SOCS1, EDC4, PRKRIP1, SUMF1, USP48, PARP8, LIN54, TNRC6C, CSDC2, NDUFA11, SLC37A2, CCT5, CYC1, METTL26, KDM7A, FBXL4, C4A, PRMT6, KNOP1, RANGAP1, AGO2, AKIP1, ABCD3, OVCH1, TRPM7, CLPP, LRSAM1, STN1, RNF19A, C16orf86, CHD4, XPNPEP3, TCF19, LONRF2, PARN, PNMT, PKNOX1, PPP1R14B, AFF4, TET2, PLEKHA3, PIDD1, ACAD9, NAGA, VAMP4, SLC27A4, CHMP2A, EFR3B, CTDNEP1, SEPTIN8, RTN1, NANOS1, ZSCAN32, IFI35, PARP2, ZUP1, CNST, RPA3, SERPING1, SFR1, PEX11A, ABCA13, RGS14, TPPP3, PPOX, USO1, SOCS2, PPP1R11, TSPAN3, SLC35G2, IST1, SELENOF, SUSD3, RANBP17, FAM20C, PGAP2, COL6A3, PVRIG, DHFR, DSE, CYTH2, C8orf58, PAFAH1B3, ACSBG1, NPIPB7, IREB2, DDA1, UBE2M, ZNF169, HLA-DQA2, TMEM218, GPAA1, NAGS, TMEM120A, GGT5, TTYH3, STAT3, BAIAP2L1, ARL8B, CPQ, PSMB8, SLC9B2, MRPS24, WASF1, CORIN, VEGFA, SEC22A, MEI1, SEC14L3, SLC7A6, ARB2A, PDPK1, SLC26A5, CANX, PRDX6, MMP8, TRIM24, KLHDC1, CCDC13, TANK, DCAKD, DVL2, PLB1, MYH7B, NABP1, CCDC137, ASRGL1, TMEM170B, KANK2, NOC3L, MACROH2A2, SNRPD3, VEZT, HERC3, PPP2R5C, MAPKBP1, POLR1C, FAM217B, FNBP1L, C19orf53, POP5, NAA35, SEPHS2, POMT2, ERI1, OXER1, TEX10, CHML, IGF1R, DYNC1H1, TIMM29, ZNF829, EID2B, ISCA2, TRIOBP, TAF4, MAP4K4, ATP8A1, DENND3, SDS, ARHGEF7, FAHD1, FRAT1, YIF1B, ATP5F1D, FNTA, RHNO1, PITPNM3, UBE2L6, B4GALT1, ESRP2, NT5C, VIPAS39, DGKE, SYT17, ZNF26, ERCC6, IPO9, MAP2K1, ADM, OGFOD1, PCNP, HLA-DRB1, SERGEF, TIMM22, ZMIZ2, TASOR2, KNSTRN, SMPD3, LRP3, CCDC92, CDT1, SHARPIN, TRPC3, TXNL4A, NEU1, VPS37C, CYP2D6, ERAP1, TYSND1, PRKD2, VMP1, FHDC1, CAPZA1, MYL6, TRA, NOB1, SYN2, SAMD15, TAF11, CARNMT1, PTCH1, ERBB2, CLU, EIF3C, FAM174A, ZNF468, ADD1, GPR135, PTGDR, LBH, IL12RB1, NUP107, AGER, DUS2, HADHB, STK39, JMJD8, ATF6B, H4C5, INF2, HNRNPUL2, TUFM, VCAN, L3HYPDH, SERPINB9, IFT88, NUBP2, ERGIC2, ZNF257, MSRA, SKIC2, PUS1, MDH2, KBTBD7, MED24, RPA1, CENPV, LGALS12, INTS12, APEH, SDR42E1, DRAM2, KATNIP, MYT1L, MARCHF5, LEPR, SKIC8, PPM1F, PLCD1, CYP11A1, RCN2, LAMTOR4, MNMIP1, SNTB2, RFX8, STYK1, SLC44A3, NSUN7, CDKN2D, IFT46, PLCB3, NIPAL1, CEP97, MLLT1, SH3BP5, GPN2, ADCY3, C5, GPR84, C3orf62, SPRYD7, STAT5B, ARHGAP45, SDSL, ZNF518A, STARD3NL, TRIB3, ZNF511, ATRAID, PHB1, SELENOI, CD3D, PTPN4, KLC1, AFAP1, TMEM273, ZFP36L1, DRD4, ST13, ATPSCKMT, SPTBN5, ELOVL5, MND1, LEAP2, NEIL2, IMMP1L, ENDOD1, GPR68, PELI2, TSSK6, PIK3C2B, DIMT1, IRS1, CR1L, DDX43, HOXB2, DNAH2, EEF1A2, AKT3, SIKE1, APOM, STAT5A, SNX8, S100A12, CACNA1A, IL1R2, FCGRT, RHD, MRPS7, MED23, MICA, ZNF324, FAH, ADCK2, PHOSPHO1, HSDL2, CABIN1, TNFRSF10B, RAB25, MCCC1, SMDT1, ZC3H12A, FBXL17, ZC3HAV1, DENND6B, LGALS3, ATXN1L, JARID2, PBX2, SLC22A4, AS3MT, LMAN2, SULT1A1, PLEKHH2, CACUL1, CYP2D7, IL15, YME1L1, ARL3, HS2ST1, ZNF567, CHST14, PGS1, FST, RCN3, MIER1, RPL3, EHD4, FBXO38, TOP3A, TRAPPC10, DPP8, GUCD1, BRI3BP, UTP4, PPP6R2, PIGL, CKB, CLP1, SASH1, ANKRD50, FAM177A1, RAD9B, BUB3, ZNF236, NPAT, DDX10, CCDC30, FGF11, AHI1, EXOSC9, SLMAP, IL4, RAB11FIP2, ST6GALNAC4, SHTN1, PAOX, TRAPPC8, ITPR1, DNAJA4, TMEM184B, PFKM, PPP1R13B, UTP15, KCNK6, MORC3, AIF1, GRB2, CHP1, CIROZ, RSAD1, GPR27, RASGRP4, ARG1, SYMPK, HLA-DQA1, PLVAP, MIOS, RPS9, WSB1, TSEN34, AP1G1, STPG1, EXT1, TMEM81, PBX3, RTL10, MFHAS1, PSMD3, ZNF566, RPS10, POM121C, MMAB, PSMB10, ZNF772, NEDD4, SWAP70, VCPIP1, DNM2, PSMA7, SRSF9, UBA7, H3-3A, UBR5, SLC25A28, GPATCH2L, COQ5, WDR97, SBF2, TRMT61A, MED27, PLEKHH3, ZFP36L2, EID3, SULT1A2, TRADD, FLOT1, VWA7, UQCC3, ITGAV, WDR25, MRPS11, CPEB3, PIGQ, RNF130, DHFR2, RBBP5, ZDHHC4, GNGT2, HEXA, ZNF239, CDK13, SBK1, SPHK1, TBC1D10B, RSRP1, ZBTB48, TIGD5, LRGUK, TMEM86A, NIP7, ADAMTS8, HERPUD2, RPL13A, APOBEC2, LIPE, CAVIN3, ARHGAP19, MAN2B1, AP4S1, CLINT1, RAB27A, TMCC2, LAMB2, TIGIT, SGF29, BAG5, CORO1B, KDM4A, CASP4, OTUD4, SEMA3C, ARID4A, GTF2IRD2, DSTYK, MFAP3, PTGFRN, NAP1L4, SLAMF1, PRKCB, HLA-DQB1, THOC1, EP300, ZBTB4, H4C8, MAN1A1, KRT23, DBN1, ERV3-1, MLX, SLC20A2, HOXB4, ZNF768, DPEP2, GRINA, IFT56, SLC35G5, PILRA, ANPEP, PANX1, LTBP4, MAD1L1, ERO1B, BPHL, PGAP3, ORAI2, TPRA1, P4HA2, ATP23, INTS5, GOLGA8B, GTF2I, PRDX5, TUBD1, TRIO, CSNK1G3, ZNF76, TRIM32, TOP3B, PSMD2, MAN2A1, PPP1R1B, SPATC1, AP4M1, SMAD1, PI4K2B, CNTNAP1, INAFM1, ZGLP1, SIRT4, CD101, NSA2, ACOT7, HYKK, ABCD2, PRMT2, SEPTIN1, BTG1, NDST2, THRA, HSPA1B, PHF2, MYO1C, MANBA, EIF3F, NPIPB3, PRELID3B, CD68, CEACAM21, G3BP2, STX4, PTPA, HRAS, MCMBP, GDPD3, RPLP0, SOBP, HMGN4, AGTRAP, ZKSCAN1, MIEF2, BTBD2, PGPEP1, MPPED2, SMCR8, CSRP1, GNA12, ACVR1B, BCL2, TRPC4AP, ZNF22, TBC1D2, PLIN1, AARS2, AURKB, EVA1B, PDLIM2, CHPT1, GSKIP, DTWD2, PTPN2, TATDN2, GFAP, MAP3K11, MEFV, USP34, PRAG1, C4B, STRN3, DPH1, NCOR1, RNF19B, POLE2, EFTUD2, DHX32, TAF6, GPANK1, DISP2, UBLCP1, TBC1D20, ZNF678, MADD, TMC6, SH3PXD2A, NHLRC4, MCM8, PTGFR, TCP11L2, CDON, TXNDC17, TRMT10C, GSDMB, MAGI3, NUP85, EDEM3, ARHGAP17, CORO1A, EIF4A2, GATC, CLCF1, CSNK1G2, SH2B1, ACTMAP, EXD2, TCF20, SHMT1, RBM45, TXNL4B, WDR24, CENPT, S100A9, PPCDC, BCCIP, PDCD4, LNPEP, LIN9, YJEFN3, MDM4, CD300LF, RNF39, BORCS7, TULP4, PGGT1B, PSMF1, TMX1, MERTK, NOSIP, SLC22A5, KBTBD11, MPRIP, FAS, LIME1, RPL27A, EFHC1, AMT, CCAR2, GLRX5, IPO11, TNFRSF10C, ZNF385C, GSTM3, CYFIP2, CEP57L1, CNPPD1, NFKBIL1, OPN3, NDUFA13, C2CD4D, FARP1, H2BC12, GGTA1, TRIM38, TCTA, EEA1, APOBR, GINM1, GPX1, MTMR9, OR10AD1, E2F4, USP35, ZNF664, ZNF202, NELFE, RING1, PIK3C3, FAM111B, BBS5, ST6GALNAC6, FAM3B, PTPN18, PLA2G6, METTL13, CERT1, ZNF776, CNGA4, PLEKHA1, METTL25B, LIN7A, RIBC2, DNAI2, ALKBH4, GAPT, TSC1, METAP1D, VAMP5, CALCOCO1, LILRB2, FAM13A, SPTLC1, PHF21A, PRC1, NFXL1, CARD14, TOPORS, RRP7A, HLA-DRB5, SMO, IRF1, RPS6, KCTD13, SNU13, RELL2, CTCF, UROS, GOLM1, TRIM28, TRAF2, LRRC45, PTP4A3, SLC25A19, DCTPP1, HLA-B, ZFYVE21, PARP10, SLC66A2, DEF6, MAPK3, CD3G, INIP, PDE12, GK5, GATD3, RILPL1, POGLUT3, CRPPA, COX15, KMT5C, AGPAT5, EPG5, ZDHHC1, CPT1A, MORN1, PMM1, CNGA1, NOL12, BTAF1, PHRF1, ZNF490, GPC2, NLRC5, IKBIP, SLC45A1, CBLL1, TRMT10B, ALKBH5, CEACAM19, MCM6, BCL2L11, SFTPB, ANK1, TMED8, ABHD8, OR52K2, CSNK2B, IFI27L2, CRAT, AGRP, RRN3, INPP5K, LRRC37B, PSMA4, CDK5RAP1, GAL3ST4, UCKL1, UBN1, CORO7, CFAP20, UTRN, SSR1, FHL3, DAG1, ZDHHC7, ATP1B1, SLC2A4, ZNF442, VN1R1, BAHD1, CIB1, HOXB3, ANKLE1, DNAJC4, MKKS, PXN, RASGEF1B, RPS2, ZNF799, MYSM1, MPL, TMEM25, NUDT1, PSTPIP2, IDH1, TNFSF8, CFH, PODXL2, ABHD5, ENO4, CACNB3, LRRC1, DENND1B, YIPF2, PXDC1, CARNS1, SLC2A4RG, TTC7B, PXYLP1, FAM167A, EDEM2, IER3, VPS29, KIAA0040, MED29, LSM4, COMMD8, SMC4, SYNM, PIAS4, ACSF2, FCRLA, PLXNB2, TNFRSF10A, HMGCR, SPNS1, CAPRIN2, CTNNB1, ERAP2, CHCHD5, ARPC5, ABTB1, FOCAD, LPAR2
Column: 41392_2025_2547_MOESM3_ESM.xlsx-Supplemental_Data_3-Unnamed_12

Paper: PMC12819415 (part 1 of 7)
